Paper: PMC3928179
Source: Rummagene, which extracts columns of genes from supplementary tables. Genes are given as human symbols even where the study used another organism, and not in the table's order.

Column: epi-9-161.nxml--Gene_symbol
Caption: differences in gene expression between HD patients and control subjects, whereas Table 1A and **Table 1B**  Table 1B. Top 15 downregulated genes in hemodialysis patientsCXCL5DERL3ZAP70ATHL1ZBTB16CARD11ZC3H6PVRIGVPRBPTBC1D10CZNF75AMZF1RPL35ZBTB32MAN1A2
Genes (15): CXCL5, MAN1A2, ZNF75A, ZAP70, ZBTB32, RPL35, ZBTB16, MZF1, TBC1D10C, DCAF1, PGGHG, CARD11, PVRIG, ZC3H6, DERL3
